Paper: PMC2953572
Source: Rummagene, which extracts columns of genes from supplementary tables. Genes are given as human symbols even where the study used another organism, and not in the table's order.

Column: v1.xml-Table_1-Gene_symbol_UniGenecluster
Genes (40): SGCD, C15orf40, LY96, FKBPL, PDRG1, MYL6, HS2ST1, NPSR1, TCEAL2, SPDYE1, CASP6, KRT81, CAPZB, CCDC190, LGALS1, SREK1, ANKRD30B, ZNF763, IDH3A, ZBTB21, PIAS2, SP4, PROC, ID4, CNTFR, FYTTD1, PSMD4, KDM3A, SFXN4, TRADD, MTF2, ZNF580, ORC2, PSMC5, UBE2F, TCTA, NDUFB7, BCL9, SPAG7, POLE4
